Paper: PMC9712015
Source: Rummagene, which extracts columns of genes from supplementary tables. Genes are given as human symbols even where the study used another organism, and not in the table's order.

Column: DM2022-3043737.pdf-5-KLC1
Genes (41): CASP1, CDH3, PRELID3A, GLUL, SLC61A1, MORF4L2, FUOM, SFXN3, KDM4C, TNC, TMED5, FAM13A, NPPA, NAV2, PIP4P2, CIRBP, LCK, MED11, EIF4B, DMKN, SYS1, C2CD5, PPFIBP1, ZNF687, SECISBP2, ETV1, GJC1, SMIM11, SORBS1, COL12A1, MYRF, KANSL3, CKMT1B, PTPRC, ZNF7, MTBP, ITPRID2, ARMCX2, ENTR1, SCAMP5, PHLDB1

Column: DM2022-3043737.pdf-5-GSKIP
Genes (42): IRAK1, TRIM4, DYNLL1, ZNF839, POLR3H, RPL13, PRRG1, PPP1R8, ZNRD2, CFAP298, EGFR, ARL6IP4, STMN1, GABARAPL1, MOAP1, CCDC186, RPL21, NDUFB10, MRPL43, CCDC18, RPL8, VPS28, ANKRD42, DIP2A, NDUFA10, PABPC1L, RBM43, COL17A1, LSM5, CIRBP, ACAD10, CLEC2D, MYL6B, SLC12A9, RPLP0, ANAPC13, MFSD11, DNPH1, GADD45B, TNFRSF12A, RPS21, CRISPLD2
